Paper: PMC11624842
Source: Rummagene, which extracts columns of genes from supplementary tables. Genes are given as human symbols even where the study used another organism, and not in the table's order.

Column: peerj-12-18591-s001.xls-Sheet1-Genes_associated_with_apoptosis
Genes (142): BNIP3L EMP1 F2R DNAJC3 TXNIP VDAC2 EGR3 BGN PLCB2 ANKH BMP2 GNA15 IGF2R RHOT2 CYLD KRT18 RNASEL FDXR CTNNB1 GPX4 BID LMNA HGF FEZ1 CDC25B CDKN1A NEDD9 IGFBP6 XIAP GSN DFFA DCN CCND1 MCL1 DNM1L IFNGR1 PRF1 CDKN1B PLPPR4 BRCA1 BCL2L10 MMP2 GUCY2D EBP GADD45B ERBB2 CD14 GPX3 BCL10 BIRC3 TOP2A DDIT3 BIK PDGFRB CREBBP ANXA1 GPX1 IL6 PAK1 PSEN1 CAV1 CASP4 BTG3 FAS ATF3 JUN BCL2L11 ENO2 GCH1 PPP3R1 CDK2 PPP2R5B HSPB1 DIABLO DAP3 GADD45A CD38 EREG LEF1 DNAJA1 PLAT CASP6 AIFM3 PSEN2 CASP7 FASLG DAP PDCD4 BTG2 CD44 NEFH RELA GSR APP MADD F2 AVPR1A GSTM1 CTH WEE1 CD69 RARA IFNB1 MGMT ETF1 PMAIP1 RETSAT IFITM3 HMOX1 PTK2 DPYD PEA15 IL1A IER3 IRF1 H1-0 CASP8 CASP2 CCND2 LGALS3 BCL2L2 IL18 HMGB2 CD2 BCL2L1 CASP3 PPT1 CASP9 TSPO RHOB ISG20 BCAP31 CFLAR IL1B CLU BAX LUM BMF ERBB3 CCNA1 CASP1 ADD1

Column: peerj-12-18591-s002.xls-Sheet1-mRNA
Genes (6): GAPDH BCL10 GNA15 CDKN1A CD14 PMAIP1

Column: peerj-12-18591-s005.xls-Sheet1-Genes
Genes (541): NSFL1C TREM1 RIN2 LMO2 ZBTB6 BET1 ARRDC4 RTP4 PMAIP1 ZNF385A CD83 ZNF420 CPPED1 SMKR1 POFUT4 CFH ZNF382 SERPINB8 KDM5D CREM ELOVL6 CYBB INPP4A CHST15 PLAU TMEM176B HLTF S100A8 CYSTM1 AOAH ZFP36 CD163 COLQ PTX3 ICAM1 LYZ RNASE2 LCMT2 TFEC LGALS2 BCL6 KRT23 CXCL16 MPEG1 ST3GAL6 CFP BACH2 EPAS1 CD14 GBP4 SECTM1 ZNF792 ZNF232 CSRNP2 EFEMP1 SLC22A4 THAP2 FAM171A1 AFG2A TTC9C TP53INP2 SLC6A16 PROK2 THBD SYAP1 GATAD1 AMPD2 VNN1 ZNF880 TUBB2A RAB32 ATPAF1 NR4A2 CSRNP1 CYBRD1 TMEM204 SLC35B3 LAX1 LILRA2 ZFP3 SHQ1 MTARC1 RNF144B PRKCD CLEC12A DDIT3 CCL4 GPR84 PTGDR S1PR3 RBM6 CD93 SERPINB2 JDP2 FOS KLHL6 CH25H GZF1 SOD2 AUTS2 C10orf143 FGL2 LEO1 CCNJL THYN1 TMEM169 GABARAPL1 PRPSAP2 ELP2 ACP3 PLEK ADRB2 DSEL CDA HCAR3 CD55 MEST NFKBIZ ZNF24 BTBD19 MGP JUNB LIN7A GIMAP6 BACH1 ABCB1 ITLN1 DYSF ASGR2 DUSP7 ZNF623 LIG3 IL1R2 TREML4 PPIF IRS2 FGR COTL1 RILPL2 EGR2 CSF3R TDRD9 STEAP4 RELT SEMA4A G0S2 WLS CLIC5 TULP2 PELI2 DMXL2 SLC26A8 NAPEPLD SBK1 ASGR1 CMTM2 NAMPT EGR1 DUSP1 GIMAP4 POLR1H CRTAM GPR174 ANXA3 GBP3 SULF2 CSF2RA EOMES GADD45B IRAK3 SGPP1 CEBPB MCEMP1 GCA KCNJ2 TIMP2 ARMC1 ARRB2 TLR8 SIGLEC5 DYNLL1 UBR1 JUN S100A12 RAB31 CD36 ASAH1 PLEKHH2 PFKFB3 RAD54B HMG20A MLLT10 NRGN NLRC4 TNF RAE1 APOBEC3G EIF1AY GZMA CHP1 PLA2G7 CSNK1D DGAT2 MBOAT7 CD177 TRMT1L CXCR1 SSH2 TSPAN16 CST3 FCN1 FNIP1 RAB22A TRIM61 NIF3L1 SESN3 MINPP1 MFSD8 ZNF260 UBE3D CCR2 HAL ANKEF1 ZNF320 IL1B CDKN1A NPL TLR4 PDE4B DNM3 RBM47 IGSF6 LPAR5 IER5 ASF1A LILRA3 CXCL2 GIN1 CSF2RB EMC10 COG6 SYTL2 WDCP SAMSN1 ZNF277 REM2 PDE7A PRKACB TBXAS1 FCAR ZNF780A SLC2A3 KCTD12 GTF2E1 HBEGF TPBG GJA1 ADIPOR1 PRSS35 MPP1 ELOVL4 BLTP3B MNDA RGS2 BCL10 C9orf72 HP SLC31A2 EREG FEZ1 NLRP3 COXFA4L3 ST3GAL5 CPVL MRPL50 SLC24A4 CLEC4D PURA DRC2 HSPA6 NFIL3 RBM12B EMILIN2 FOSB STK26 ADGRG3 PTPRE SPON1 ORM1 HK3 B3GALT2 METRNL AQP9 ITGAM ZNF302 HERC4 CYRIA RNF175 BTG1 MME SEC62 WDFY3 FCGR3B KLF12 RPS4Y1 IGFBP7 ZNF224 GIMAP7 PDGFC NCF2 TNFAIP3 ZHX2 SRGN CXCR2 SAT1 NUB1 RBM38 TAGAP MGAM VCAN CEBPD SIRPB1 ZBTB4 ATP6V0C PILRA TLR2 RECQL5 KLHL42 COX11 FBXL4 OSER1 VNN2 PRDM1 FURIN TRIM68 TNFSF13 PELI1 FPR1 ZNF785 LILRB3 FGD4 SMARCAD1 CEACAM4 PPP1R15A CPD IKZF5 MS4A6A NLRC3 LIN52 TMEM68 TYROBP CD1D KLRB1 ADM FCER1G ITPRIP TM6SF1 SULT1B1 PCMT1 SIRPA IFNGR1 ARG1 SH3TC1 CRYGS TTC39B CCR5 SPI1 ETS2 THNSL1 VSIR LILRB1 NRIP1 SLC7A5 GADD45A C5AR1 FCGR2C FPR2 ARHGAP26 GEMIN5 PLBD1 TSHZ1 MXD1 PTP4A1 ACSL1 CHI3L1 KCNJ15 LBH IL23R ZKSCAN7 FFAR2 LYRM7 TUBB6 TLR1 GLUL CLEC4A OSCAR KIF13A PAQR8 THEMIS2 AMIGO2 DHFR2 AGAP1 C9orf85 NOG BST1 LRG1 GNA15 IER3 S100P SLC11A1 S100A9 FCGR1A LILRA5 MAFB CYP4F3 IDI1 PARP11 SLAIN2 CSTA GCSAM RNF103 PLAUR CREG1 ZNF2 SLC7A7 RIT1 GAB2 PPARGC1B HIVEP1 EFCAB7 ABHD18 LY96 ZFAND4 TRMT13 FCGRT TRIB1 ZNF394 PPM1K TKT ZNF189 EGR3 CXCL3 SACS KLRF1 MMP9 MARCKS NUP43 ZNF786 ADGRE2 RPH3A CD300LF LRRK2 SLC25A37 ZNF544 FOLR3 IL13RA1 ENOSF1 PI3 CAMTA1 GZMK DENND2D SIK1 CLEC1A MAP3K8 IGIP LUC7L ZNF566 HTRA1 SERPINA1 MAFF STK17B ARHGEF40 LILRB2 PYGL ATP6V0B LST1 HCK QPCT FANCF DAPK2 CCL20 CXCR4 CLEC4E BCL2A1 P2RY13 WDR36 ENPP5 GIMAP8 CREB5 MANSC1 RGS1 LYN NKG7 PTCH1 RNF19B NFKBIA CCRL2 BASP1 ZCCHC14 PGBD2 VWA8 EEF1AKMT3 CLEC7A PIM3 NBDY RAB8B CD33 ELL2 SLC25A45 H2BC21 ID1 NOCT ANPEP FCGR2A KIAA1143 GNA13 RBP7 IL1RN PTGS2 NHLRC2 TNFAIP6 ALDH2 RNASE1 GRN NINJ1 TMEM176A TMCC3 RAB20 SLPI SLAMF7 SHTN1 CXCL1 GLT1D1 LPCAT2 PHACTR1 PHC2 BCL11B TMEM60 SLC15A3 NCF4 TGFBI
